Paper: PMC13508272
Source: Rummagene, which extracts columns of genes from supplementary tables. Genes are given as human symbols even where the study used another organism, and not in the table's order.

Column: 13058_2026_2321_MOESM3_ESM.xlsx-Yo_-_normalised-Probe_Name; 13058_2026_2321_MOESM3_ESM.xlsx-Ri_-_normalised-Probe_Name
Genes (773): STING1 BCL2L1 BMPR1A YAP1 PTGER3 CXCR4 IL7R AR KLK2 TOX TMPRSS2 BCL2 STAT3 CDK1 KLRD1 ASXL2 ATG4B CCL2 ATF4 SMAD7 TGFB1 CSF1R PHB1 ERBB2 NKG7 HDAC1 GLUD2 IDO2 FZD1 CDK2 UBB KLRB1 ITGAL MCL1 TGFB2 PUM1 MALL NRDE2 FANCD2 CXXC5 FAS RAC3 SOS1 PNOC TNFRSF17 CD276 HLA-B SMO MYB LAMC2 CPA3 OSMR ITGA1 PTGS2 DTL FBLIM1 DCN EPAS1 LCK ACKR2 CCR4 NDUFA2 TAPBP TNFSF14 LYN NUDT2 TNFRSF18 FCAR NEIL3 PTCH1 VCP TAP2 PCNA CCL5 NOS2 KIR2DL3 GZMK MSH2 ACTG2 CCNB1 PTGER4 CCNA2 MAGEC1 VWF RB1CC1 GREM1 GPNMB IL6ST PBRM1 RAD51 ITGA8 TFDP1 IL22RA2 ROCK1 CREB1 FOS FMOD GLUL CSF2RB RASA1 TCOF1 TAP1 CTSW ELOVL5 CDC25C INHBA LTA KDR KIF23 SNAI2 PIK3R5 AMOTL2 KAT2B CHD8 TEAD2 MAPK1 IRF4 EDN1 CD300A PTEN NCOR1 SH3PXD2A PLCG2 NANOG CXCL9 GSTM4 TLK2 PARD3 MYD88 CD8A TBC1D10B CAV1 CBX2 HLA-DQA1 CGAS UBE2T BCL2A1 KDM3B TTK KMT2A FLT3 IL15 ITGB6 KDM5A IKBKG CDCA5 WRAP53 RPA3 LAT ERCC3 CA9 BRCA1 ARG1 SUPT16H JAG1 PDCD1LG2 SERPINE1 ITK HIF1A SYK NOS3 GLUD1 REL ITGAM EHHADH ERBB3 SIN3A CCNE2 KLF5 ABCC4 SORD GPX1 TNFSF13B IRF1 ATM ARID2 TLR3 CHEK1 EIF4G1 GRAP2 PDCD1 XBP1 BIRC3 JMJD1C BRIP1 TIGIT TPI1 FGFR1 TNFAIP3 P4HB VAV1 CDK12 RFC2 IL12B KLRK1 TNFSF8 IL7 MGA CASP3 ESR1 NCF2 CD4 IL3RA MAPK3 LAIR1 MST1R IL21R PLAU RUVBL1 EXO1 CRK RICTOR AKT1S1 CXCR6 TEAD1 SIGLEC5 LAMB1 PSMC4 GSR UBE2C MAFG DOCK2 CDCA8 PFKP GZMH LAMC1 CACYBP P4HA2 FANCI ATRX MNDA ANGPT2 EPC1 RAF1 SDHA ADORA2A IDH1 PLEK2 FOXP1 MAP3K7 SLC2A1 SNAI1 FOXM1 TJP1 LDHA CD3G PLA2G4A LIN9 ICOS G6PD BUB1 GNAI3 HLA-DRB1 SSRP1 RAD51AP1 CTNND1 TXN2 FZD8 TRAF6 SF3B1 GABPA COL6A1 PTPRC IL9R FBN1 KLRG1 NKX3-1 SKA1 SLPI KIR3DL1 PRDX1 GUSB CPT2 TBP CDKN2A CD44 MCM2 HUWE1 EME1 IFNA1 GZMB PA2G4 CYFIP1 HGF RBBP5 KLK3 VEGFC TNFSF11 LAMB3 MS4A4A EGLN3 STK4 CDKN1A UGDH HDC IFNAR2 TYROBP ROCK2 MAP3K14 AKT3 POLE LTBR PLK1 POU5F1 TCF7 HLA-A AIMP2 NFKB1 LY96 THBS2 SOD1 CCND1 IQGAP1 CDH11 ZEB1 PTCH2 CTNNA1 JUP TLR4 NT5E EIF4EBP1 GRHL2 FASLG CXCL11 SF3A1 TSPAN1 LAMTOR5 DNA2 CDH5 AGO4 NUF2 TPD52 FGFR2 SIGLEC9 CXCR2 FZD7 LAMA4 IL6 IGF1R TNS1 NCAPG SPINT2 ATR AXL TEK FCRL2 ITGB8 CDK6 LATS1 PLCB3 ALDH1A3 IL4R KDM6A E2F1 UCHL5 CEACAM3 CFLAR JAK2 B4GALT1 HLA-C TGM2 TOX3 CD47 MYC FLT4 EZH2 NBL1 CCR2 CD80 CD38 ERO1A TCL1A SOX7 PRKCA NOTCH3 CD3E CHUK COL6A2 PMAIP1 SDC1 JAK1 VEGFB CDCP1 MAML2 SACK1A LAMTOR4 GTSE1 CCNK BLM MLANA CCR7 MUC16 TERT SFN ABL1 RB1 IRF3 POLR2A LIG1 KMT2D PDGFRB PSMB9 MUC1 ENTPD1 MKI67 NME1 MMP9 BLK OAS2 TRRAP TRAT1 CCR1 FGF7 BRCA2 CCR5 TMUB2 CD22 CHMP2A CD33 CD3D ATF7IP SIRPA TNFRSF4 GALNT3 BIRC5 SRM KRAS COL4A2 RRAGC SRC FZD4 EGFR JUN MTOR HK2 STAT1 PRDX6 DNMT1 MAPK13 FSTL1 EP300 ATXN7 CLOCK ITGAV SETD2 PIK3R2 WEE1 CCNF IL2RA ALDOA BUB1B CHEK2 WASF2 KAT6A CD27 CD244 HRAS ACOT12 SPHK2 TUBG1 IDH2 AKT2 SQLE CD28 PDGFRA ITGB2 ARID4A EGF CCL4 ATOX1 TP73 RIMKLB FGFR3 STK3 NRAS PRKCB NCK1 ATG101 NCF1 CTLA4 LILRB2 ZAP70 CENPA CMKLR1 PTGER1 ABCF1 ESR2 PCLAF CSF3R CCL19 CARD11 KIR2DL4 TFRC BCAP31 KDM1A HSD11B1 TERF2IP ESRP1 SLC7A5 LTBP1 PGF FASTKD4 GPT GRB7 CDH1 PSMB10 MAP2K2 SELL NFATC2 CXCL10 OSM SKP2 PTGER2 MYL9 NF1 PARVA LAMTOR1 FOXA1 MCM4 FPR1 PSMB7 KLK4 IL15RA COL4A1 NFE2L2 OAZ1 THBS1 DKC1 PARP3 KIR3DL2 PPAN PTPN6 CTNNB1 SOCS3 GMPS CD68 RFC4 CD84 ARID1B KIF2C COX5B NEK2 TNF DNAJC14 H2AX SAV1 SREBF1 RAD54B CD6 WWC1 NFAM1 TBX21 CSF2RA PRDX2 DOCK1 ATP7A KPNA2 ITGAX RFC3 LCN2 CCL13 CCS PIK3CD KIF20A PDK1 IGFBP3 FBLN2 DICER1 ADH1A LAMTOR2 HMGA1 FEN1 IFNG SPDEF S100A12 PRIM1 EOMES CCNB2 CDC25A ITGB1 STAT4 AURKA JAK3 IDO1 PKM DLL3 TXNRD2 SH2D1A KRT16 RPTOR NFKB2 ITPR3 KIT MS4A2 AKT1 HCK CREBBP APC LOX CCNT1 BYSL ALK NCR1 MYBL2 FOLH1 SKIL TPX2 KRT17 ITGB5 TRAF1 TET2 SMC3 MAPK8 WNT5A RET SERPINB5 LAMA2 KAT6B FRMD6 BRAF ABI1 PARP1 SLC1A5 PDLIM5 NSD1 EIF2AK3 E2F2 SLIT2 LTB CD209 EPCAM KIR2DS4 IL12RB1 ARID1A GNLY NCOA2 VEGFA RAD54L CLSPN B2M PIK3CB SMS FLT1 BRMS1 STAG2 TIMELESS MDM2 PAK2 AURKB ABCC1 CD86 IFNGR2 BMPR2 FGFBP1 ITGA5 ADM CALML3 RUNX1 COP1 SOCS1 TGFBR2 ESRP2 CCL21 SOX2 PFKFB3 ARID4B PIK3R3 RNF111 ICAM1 RBX1 WWTR1 BAD CD14 ACKR3 C3AR1 TNFRSF9 TNS4 SQSTM1 RRM2 ACSL3 CD53 PIK3CA MX1 CD40 RELB PRKACA PDPK1 PARP2 IL27RA ATG2B CDC20 ITGB3 COL6A3 STK11IP SHH LAG3 RBL1 IL11 ERN1 IL10RA MRPL19 HMOX1 BTK STIP1 NDUFB1 CD40LG MTHFD2 HSPB1 OAS1 CD274 MAGEC2 GABARAP HLA-E ABCG2 IL2RG CD8B ATF2 PIK3R1 PGK1 OAS3 ADORA2B MAPK14 ITGA11 SPINT1 CD247 MET CD19 IL2RB VEGFD TGFB3 MLST8 PDGFB GSK3B LMNB1 IRF7 XRCC2 FOXP3 CD34 IL10 KEAP1 AGO2 BAX ITPR1 SPIB BHLHE40 CYBB HJURP MS4A1 TXN LRRC32 TP53 ENTPD2 B4GALNT1 MLH1 ZMYM2 CCNE1 CD163 MSLN TOX4 CDK4 CEACAM1 PRF1 PIK3R4 ASH1L FANCA GZMA IFNAR1 CCND2 HAVCR2 DUSP6 MAP2K1 TOX2 TOP2A

Column: 13058_2026_2321_MOESM4_ESM.docx-0-Genes
Genes (27): GLUD2 MAFG SRC SPHK2 PDCD1 PA2G4 IQGAP1 COP1 SLC2A1 SQSTM1 PIK3CB POU5F1 SNAI1 SIN3A CXCR2 ADORA2A UCHL5 EIF4G1 KLK2 RPTOR PGF CRK COX5B FLT4 PNOC ARG1 HRAS

Column: 13058_2026_2321_MOESM5_ESM.xlsx-Yo-BC-Gene
Genes (767): SKP2 IL7R TP73 CD84 RB1 GMPS OAS3 SIRPA BCL2 AKT3 SKIL ADH1A ITPR1 FANCI GNLY TEAD2 CCL4 ROCK1 ICAM1 HGF KDR TBP CDH1 TXN2 AIMP2 CHD8 LOX KLK2 SKA1 CALML3 KDM6A KIF23 FANCD2 PPAN ZAP70 GPX1 MDM2 BCAP31 PLEK2 HCK MAML2 FOXP3 S100A12 IDH2 PLK1 GPNMB PIK3CD CDKN1A IL2RG MAGEC2 CARD11 SIGLEC9 KMT2A NFKB1 ITGA11 LTA PIK3R2 PA2G4 IL2RB CD274 EPC1 IL6 FPR1 PSMB10 ASH1L CXCL9 ERO1A FSTL1 TRAF1 PTGER3 TEAD1 ADORA2A AR TLR3 IL11 CD47 GRHL2 NSD1 NOTCH3 CCL21 CPA3 TLR4 DNAJC14 NFE2L2 E2F1 ATG2B TXN FANCA OAS1 DICER1 LIN9 JMJD1C C3AR1 MYB CYFIP1 HK2 MKI67 ABI1 SH2D1A ITGAX B4GALNT1 MCL1 ITGA5 RAD51 KDM1A ALDOA TERT PLCG2 POU5F1 CXCL11 SIN3A EIF2AK3 CHUK ITGAL CSF3R NCOA2 CDH5 MLST8 GZMK ITGB1 LATS1 MS4A1 CDC25A STIP1 KLK4 RBL1 GRB7 MUC1 SMS TNFSF8 EDN1 VAV1 PTGER1 TCF7 HJURP IRF4 CDCP1 FEN1 FBN1 SMC3 NFATC2 NRAS EPCAM TET2 SERPINE1 CD33 KPNA2 EGFR HLA-A IL6ST FCRL2 PSMB7 BCL2A1 NCAPG JAK3 CD22 CCR2 MYC CXCR6 DTL LAMB3 TGFB2 CDCA5 IFNAR1 GSR CLOCK CREBBP SPDEF LTBP1 KLRD1 LAMC2 KLF5 JAG1 TNFSF14 DUSP6 TIMELESS EGLN3 ESRP2 TBC1D10B WWTR1 FOXA1 ATG4B FOXP1 IL4R BYSL NUDT2 ARID1A OSMR TGFBR2 SLPI OAS2 SH3PXD2A LAMB1 SMO TERF2IP IL3RA MST1R B4GALT1 SHH RBX1 PNOC CCL19 FOLH1 LIG1 H2AX IRF1 PDGFB PFKFB3 WEE1 FBLIM1 GZMB ACKR2 IL2RA ATXN7 CHEK1 ATF2 CDK6 LY96 IRF3 ADORA2B IL22RA2 ITK TFDP1 ITGAM XBP1 FASTKD4 TPI1 MAPK3 GALNT3 CDK2 AGO2 CYBB GNAI3 COL6A3 GRAP2 CSF1R CDK1 ITGB6 RFC3 GPT CD44 ITGA8 KEAP1 NKG7 AKT1 FLT1 TGM2 DOCK1 MET PHB1 CD244 CD19 HUWE1 NCK1 IFNG IL27RA LAMTOR5 TOP2A STK11IP IL15 ENTPD1 UGDH GLUD2 TPX2 SQLE CFLAR RICTOR FRMD6 EHHADH FLT4 VEGFC LAMTOR1 ITGB2 SNAI1 PARP2 FOXM1 BRAF PSMC4 ICOS VEGFD IRF7 LAMTOR4 EPAS1 VCP STAT1 NF1 LAG3 FGFR2 RPA3 PTPRC SPHK2 SYK TOX BHLHE40 CD276 AGO4 MYBL2 SRM TMPRSS2 STAT3 LAMA2 PARD3 CCNB1 JUP CDCA8 PDK1 ITGB3 KAT2B STK3 KAT6A FZD7 ABCF1 RFC4 CCR7 CGAS BAD SLC7A5 CD34 PRIM1 CSF2RB GSTM4 ARG1 CA9 LRRC32 CDK12 SNAI2 UBE2T SELL GUSB LAMA4 KIR3DL2 NT5E SOS1 CCNT1 CCR1 CCND1 CEACAM3 COX5B IL10RA CCS SQSTM1 BAX TNFRSF17 MLH1 TNFSF13B CD38 ERCC3 EP300 ARID4B CD163 BRMS1 TTK P4HB KLRB1 ABCC1 AURKB ARID2 MAPK1 HLA-DRB1 TBX21 FMOD ATR GLUD1 TOX4 MYL9 PARVA DNMT1 LAIR1 LDHA GABARAP CCR5 PKM COL6A2 ERN1 ALDH1A3 LILRB2 MAPK8 FGFR3 RB1CC1 CRK KIR2DL3 WASF2 PRDX2 CXCR2 MRPL19 TLK2 RRM2 BIRC3 MMP9 PDGFRB RELB CD3G CCR4 CSF2RA ERBB2 FGFR1 KIT HLA-E TNFRSF4 SDHA ARID1B PIK3R1 CDH11 IL7 PRKACA PFKP BUB1 CMKLR1 COL6A1 CHEK2 PTEN POLE CDKN2A NCF2 EME1 MAP2K2 PTGER4 BTK SPIB NUF2 COL4A1 STAG2 SRC ABCC4 ITPR3 CD68 SOD1 KLK3 NDUFB1 MCM4 NRDE2 ESR1 ARID4A BRCA2 CCL13 MLANA MALL SSRP1 CD6 ACSL3 PRKCA CD40LG ENTPD2 PTCH1 G6PD SACK1A E2F2 HDAC1 CDC20 CCL5 CDK4 SMAD7 TNFRSF9 BMPR1A LMNB1 IL21R CEACAM1 ZMYM2 TNFAIP3 ACKR3 ATOX1 MAP2K1 CCND2 TGFB3 RET CCNB2 TNFSF11 ATRX HRAS RIMKLB CPT2 PTGS2 TRRAP NEIL3 TNS4 PSMB9 HLA-DQA1 PLCB3 PGF TIGIT NEK2 AKT1S1 VEGFA MS4A4A SORD KDM5A IDO1 TFRC TOX3 PGK1 MGA TNF PIK3R4 ESRP1 IL9R APC PCLAF CDC25C JAK1 CD28 STING1 IL15RA HSD11B1 ABCG2 TNFRSF18 LCK GABPA SLC2A1 ROCK2 RAC3 CTNND1 KRT17 HSPB1 ELOVL5 JAK2 MAPK14 BCL2L1 PIK3CA EIF4G1 CCNK BLK HLA-B HDC LTB CD3D TNS1 TOX2 CASP3 LCN2 PTCH2 KLRG1 SPINT1 ERBB3 MYD88 OAZ1 RAD54L ATG101 FZD8 IGFBP3 WWC1 KIR2DS4 FBLN2 SOX2 CAV1 CD8A NCF1 TAP1 ABL1 FCAR IKBKG FOS POLR2A HAVCR2 CXCL10 MAFG CCNA2 THBS2 KIR2DL4 IFNAR2 CTSW LAT WNT5A IDH1 GZMH KRAS NCR1 KDM3B RAD54B CCNE1 FZD1 CXCR4 YAP1 NKX3-1 UBE2C UBB KLRK1 MSLN PBRM1 IQGAP1 SOX7 ITGAV CD80 CCL2 SLC1A5 PDCD1LG2 PRDX6 PARP1 CD53 SREBF1 IGF1R HIF1A CD27 PMAIP1 IFNGR2 LAMC1 NCOR1 ZEB1 BRCA1 LTBR PRKCB CLSPN STAT4 FGFBP1 SERPINB5 FZD4 TGFB1 PTGER2 CD209 XRCC2 TXNRD2 HLA-C EIF4EBP1 INHBA VWF PDGFRA AURKA NME1 AKT2 CD247 PRDX1 ANGPT2 TUBG1 KIF2C ITGB5 PDCD1 ITGB8 RUNX1 WRAP53 SUPT16H EOMES TCOF1 BRIP1 PIK3R3 TJP1 ATM TSPAN1 MSH2 DOCK2 CBX2 NDUFA2 JUN SF3A1 MUC16 NOS3 SFN DNA2 RNF111 ESR2 TCL1A SETD2 NFKB2 PLAU IL12B MAP3K7 VEGFB TRAF6 CREB1 BLM CD3E B2M HMOX1 ATF4 ATP7A IL10 ATF7IP CTNNB1 RPTOR NFAM1 ACTG2 GSK3B IL12RB1 OSM PTPN6 CCNF EZH2 BIRC5 MS4A2 CD14 BMPR2 KRT16 SDC1 KMT2D CTNNA1 GREM1 UCHL5 CD86 RFC2 PLA2G4A CENPA PDLIM5 SAV1 PRF1 AMOTL2 KAT6B EXO1 MCM2 MTHFD2 TAP2 GZMA DLL3 FGF7 SOCS1 SLIT2 PIK3R5 RAF1 RASA1 PIK3CB KIF20A GLUL RBBP5 ADM MTOR LAMTOR2 REL CTLA4 MX1 DKC1 GTSE1 NBL1 SF3B1 RRAGC CD4 PUM1 EGF LYN ITGA1 PCNA BUB1B P4HA2 PDPK1 RUVBL1 TP53 TRAT1 SOCS3 CXXC5 PAK2 RAD51AP1 FAS THBS1 SIGLEC5 TAPBP COL4A2 CACYBP ASXL2 TPD52 TMUB2 MNDA COP1 CHMP2A NOS2 FLT3 FASLG TEK TYROBP STK4 MAP3K14 CD8B DCN PARP3 AXL CD40 NANOG CD300A MAPK13 HMGA1 MAGEC1 SPINT2

Column: 13058_2026_2321_MOESM5_ESM.xlsx-Ri-BC-Gene
Genes (770): AGO4 ADORA2A IL7R IDO2 FRMD6 CD3D FCRL2 ATXN7 ATR SPDEF PRDX2 FGF7 TCL1A DOCK1 PTPN6 TGM2 SIRPA GUSB CD244 RUNX1 GZMH BRIP1 ITPR1 SPINT1 SLC7A5 MAP2K2 CD28 S100A12 PGK1 JMJD1C ENTPD2 ITGAM NRDE2 SPIB CD38 PHB1 ITGB2 KAT6B HDC GLUD1 TFDP1 RELB EGLN3 HLA-A OAS2 FLT1 KLF5 WASF2 ACKR2 TEAD1 IL11 EP300 ESRP1 PLCG2 MLANA ALDOA IL12B KIR3DL2 TNFSF14 THBS1 NOS2 PTPRC CD209 CD68 FMOD MLH1 ITPR3 MTOR SFN PDK1 TPD52 TPI1 AR TNFRSF9 IFNGR2 HGF CD247 HSPB1 PRDX1 FASLG CD3E KLRK1 CTLA4 VCP PRKCA IL9R MAPK1 SOX7 KLK4 PFKFB3 IL2RB AKT2 SNAI1 LAMB1 CENPA EHHADH LMNB1 TCOF1 HLA-DQA1 CD33 NCOR1 MUC16 RFC4 GPNMB MX1 SRC ESRP2 SF3A1 FOXP3 ITGAX GSR PKM CD8B XRCC2 KEAP1 PTCH1 NKG7 UBE2C ERBB2 CTNND1 HLA-E MST1R CDH5 NFE2L2 ITGA5 DCN GPX1 NFATC2 ACSL3 TAPBP SREBF1 FOXA1 COP1 JAK3 FZD7 KDM5A KIR2DL3 ARID2 CD300A NCOA2 MAP2K1 PLCB3 WNT5A KDM1A MYB HUWE1 VWF HMOX1 AIMP2 LAG3 BIRC5 TERF2IP CACYBP ATP7A BCL2 IL2RA MS4A2 KIT BIRC3 KRAS MALL ITGB8 CD276 SDHA SDC1 GSK3B GTSE1 SERPINB5 PIK3R4 LAMB3 MAP3K14 SKIL MYBL2 NT5E MYD88 NCF2 CD86 E2F1 RRAGC TCF7 OAS3 UCHL5 KDR MET PLK1 IDO1 ADORA2B ATG4B MAGEC2 IL4R MAGEC1 PTGER4 UBE2T CCR1 PDPK1 P4HA2 CCR7 KIR2DL4 NEK2 EXO1 NFKB2 IRF4 CMKLR1 TTK ABL1 CD40 RAC3 PPAN H2AX ARID1A APC FZD4 BLK SKP2 KMT2A ATF2 TIMELESS CXCL9 BMPR2 CD3G RPA3 ARG1 ITGA11 THBS2 PSMB10 FANCD2 PARD3 SH2D1A CHEK1 ATG2B LTBR TAP1 FOXP1 LIN9 EPAS1 TET2 FLT3 TBP DKC1 CDC25C CSF3R EIF4EBP1 CCL5 HSD11B1 IRF3 SYK TLR4 CD34 TEK CDCP1 ITK NUDT2 WWTR1 LRRC32 PDCD1 ABCG2 GABARAP INHBA HAVCR2 CXCL10 ACKR3 SACK1A BCL2A1 DLL3 TEAD2 ITGA8 NUF2 KLK2 HMGA1 MTHFD2 BHLHE40 NFKB1 JUP CYBB FLT4 UGDH CCL21 MLST8 OSM IL10RA SPINT2 CD163 KIF2C PTEN BUB1 ITGB3 CPT2 ICOS ITGA1 SLC2A1 TIGIT TXN CALML3 LTA PIK3R2 CEACAM3 SOCS3 LATS1 CCNK SIGLEC9 SH3PXD2A ITGAL EME1 GZMA IL21R ABCC4 RNF111 BRAF AURKA FEN1 NKX3-1 NBL1 NF1 CDKN1A LILRB2 CREB1 CYFIP1 NOTCH3 SELL ACTG2 EIF2AK3 CCR2 LAMA2 KLK3 KDM3B CCNT1 CD8A PDLIM5 TP73 GSTM4 CSF1R CCNA2 GRAP2 AKT1 STIP1 TOP2A CARD11 IL6 ADH1A CCL4 SNAI2 HIF1A BUB1B FOLH1 IGFBP3 TPX2 NDUFB1 MAPK8 MAPK13 KRT17 TUBG1 PRIM1 ALDH1A3 SLPI ESR1 CCR5 TGFB1 EIF4G1 PBRM1 SOS1 CHEK2 PTGS2 CDCA5 BAD TNS4 MAPK3 SRM CXCL11 BYSL CD6 IFNAR1 PDGFRA STK4 MDM2 HRAS BRCA2 CSF2RA SOD1 TMPRSS2 ADM CDCA8 LIG1 COX5B ENTPD1 PSMB9 LY96 FBLN2 RBX1 FGFBP1 CD14 PCNA CD19 HCK SIGLEC5 WWC1 KDM6A ERN1 ICAM1 EGFR POLE TNFRSF18 COL6A2 YAP1 PSMC4 HK2 TNFSF8 SUPT16H AURKB IL2RG PGF TYROBP ABI1 TP53 LAMTOR1 POLR2A CASP3 GNLY CXCR6 PLEK2 CD4 LAMTOR5 DNMT1 BCL2L1 FGFR1 DUSP6 LCK IKBKG CSF2RB TXN2 HLA-B ITGAV CHMP2A BTK KIF20A TOX3 TRAF6 KMT2D BAX CCND1 SMC3 STK3 LAMC2 GZMB RBBP5 MRPL19 CDK6 ARID4A MYC IL15RA CDC20 CCL19 STAT1 RAF1 PSMB7 SORD FCAR NFAM1 ATF4 C3AR1 KIR3DL1 SOX2 GMPS GABPA PTGER1 CCND2 POU5F1 NCAPG IRF1 AKT3 IGF1R TLK2 PRDX6 STAT4 CREBBP LAT GALNT3 ITGB5 FOXM1 TOX TNS1 MKI67 WRAP53 DOCK2 ARID1B NSD1 ZAP70 CDK2 MYL9 CDK1 ROCK2 ELOVL5 REL SAV1 SERPINE1 MSH2 GRHL2 PNOC TNF PMAIP1 PRKACA RBL1 E2F2 TMUB2 WEE1 STING1 EDN1 FBN1 CD27 ATG101 TRAF1 PDGFB MMP9 MAP3K7 TRAT1 CLSPN JAG1 STK11IP PRF1 CA9 IL22RA2 TSPAN1 MNDA LOX RFC2 PARP2 TOX2 TGFB2 CPA3 SHH FOS XBP1 KPNA2 TBX21 ACOT12 LDHA MAML2 CAV1 MGA IRF7 PIK3CD TOX4 TXNRD2 ERCC3 PTCH2 PCLAF CCL13 ESR2 MCM2 MCL1 CDK4 FGFR3 SQLE MUC1 CCNF SIN3A GREM1 VEGFC PTGER2 NEIL3 KAT2B ITGB6 FGFR2 NCF1 CGAS GLUL ERBB3 IDH1 COL4A2 NOS3 KLRB1 KAT6A LAIR1 MS4A4A BMPR1A SETD2 ITGB1 CCNB2 AMOTL2 TFRC CDKN2A PA2G4 OSMR CD274 PAK2 DICER1 ATRX IDH2 SLC1A5 BRCA1 CD53 TNFAIP3 TJP1 ARID4B IL10 CD44 ATM EPCAM CTNNA1 IL7 FZD1 CDH1 PARP1 DNA2 EGF CD47 TERT CXCR4 PLA2G4A PIK3R3 AGO2 NRAS JAK1 VEGFB CCS MAPK14 VAV1 NME1 FASTKD4 IL27RA DNAJC14 PARP3 SKA1 IL3RA RAD54B VEGFD MAFG GRB7 PRKCB LYN ABCC1 RAD51 LAMTOR4 CTNNB1 TGFBR2 MS4A1 PIK3CA EZH2 CXXC5 SMS RB1 VEGFA TLR3 RICTOR NDUFA2 SLIT2 CD40LG PIK3R1 COL4A1 TNFSF13B GLUD2 HJURP RB1CC1 IFNG SOCS1 OAS1 AKT1S1 B4GALT1 FSTL1 RUVBL1 BCAP31 B4GALNT1 EPC1 SF3B1 NCR1 CHUK IL12RB1 FANCA COL6A1 CDH11 KIR2DS4 ZEB1 MSLN ATF7IP TGFB3 STAG2 G6PD SMO KIF23 BRMS1 PARVA CBX2 NCK1 JUN RPTOR CFLAR IL6ST ERO1A TAP2 CXCR2 RASA1 CD22 FBLIM1 PDGFRB RAD54L RET LTB KLRD1 TNFSF11 GPT CCR4 SSRP1 ABCF1 GNAI3 ROCK1 OAZ1 FZD8 PIK3R5 B2M ANGPT2 CD84 ZMYM2 IFNAR2 TNFRSF17 CCNE1 HLA-C UBB PIK3CB COL6A3 HLA-DRB1 JAK2 KLRG1 ASXL2 HDAC1 SMAD7 DTL CHD8 TNFRSF4 RRM2 IQGAP1 EOMES FANCI CD80 SQSTM1 NANOG ATOX1 PTGER3 IL15 LAMTOR2 BLM CEACAM1 TRRAP RFC3 GZMK LTBP1 CTSW CDC25A PUM1 CLOCK CDK12 ASH1L RIMKLB LCN2 TBC1D10B AXL PFKP LAMC1 STAT3 PDCD1LG2 RAD51AP1 CCL2 CCNB1 P4HB LAMA4 CRK PLAU FAS KRT16 FPR1 MCM4 SPHK2
